Paper: PMC6173583
Gene lists read by software from the paper's tables and supplementary files (Rummagene). Names were converted to human gene symbols, whatever the organism studied; row order is not kept.

Column: elife-39188-supp1.xlsx-Dataset_S1-ensembl
Caption: of 695 unique human genes associated with the response to SCI by small-scale experiments (**Supplementary file 1**)  Genes associated with response to SCI in small-scale experiments, and their human orthologs
Genes (687): A2M, ABAT, ABHD1, ACAA1, ACADL, ACLY, ACO1, ACO2, ACSF2, ACTB, ACTR1B, ACVR1, ACY1, ADAM17, ADAM8, ADGRE1, AGRN, AHSG, AK3, AKAP12, AKR1A1, AKT1, ALB, ALDH1B1, ALDH2, ALDH6A1, ALDOA, ALDOC, AMBP, ANGPT1, ANGPT2, ANXA1, ANXA2, ANXA3, ANXA5, AP2A2, APEX1, APOA1, APOBEC1, APOD, APOE, APOH, ARHGDIA, ARID3C, ARPC1B, ARRB2, ASPN, ASRGL1, ATF3, ATM, ATP1A3, ATP2B1, ATP2B2, ATP5F1A, ATP5PD, ATRN, AZGP1, B2M, BAAT, BAD, BAG1, BAK1, BAMBI, BAX, BBOX1, BCAN, BCL10, BCL2, BCL2A1, BCL2L1, BCL2L11, BCL2L2, BDNF, BGLAP, BGN, BID, BIK, BIRC3, BIRC5, BKGD, BMP2, BMP3, BMP6, BRCA2, BSG, C1QA, C1QB, C1QC, C3, CA1, CA14, CA2, CACNA1C, CALM1, CALM2, CALM3, CALR, CAMK2D, CAP1, CAPG, CAPZA1, CAPZB, CASC3, CASP1, CASP3, CASP6, CASP7, CASP8, CASP9, CAT, CCDC8, CCL22, CCL5, CCN2, CCN3, CCNA1, CCNB1, CCND1, CCND3, CCNH, CCNL1, CCT3, CCT5, CCT6A, CCT8, CD14, CD4, CD40, CD40LG, CD44, CD48, CD53, CD59, CD81, CD82, CD9, CDC25A, CDH13, CDK1, CDKN1A, CDKN1B, CEBPB, CFD, CFI, CFL1, CFLAR, CHEK1, CHN1, CHRD, CHRM3, CKB, CKMT1B, CLCF1, CLEC11A, CLIC1, CLIC4, CLTC, CLU, CLYBL, CMPK1, CNGA2, CNOT10, CNP, CNTF, CNTN2, COL18A1, COL1A1, COL1A2, COL3A1, COL4A2, COL5A1, COL6A1, COL6A2, COMT, COPS8, COX5A, COX5B, CRIP2, CRP, CRTC2, CRYAB, CSPG4, CSRP1, CST3, CTCF, CTSB, CTSD, CTSH, CTSK, CTSS, CTSZ, CXCL1, CXCL12, CXCL13, CXCL3, CYBA, CYBB, DAG1, DCN, DCTN1, DCTN4, DDX21, DECR1, DFFB, DIAPH3, DLG4, DNM1, DOK6, DPP6, DPYSL2, DPYSL5, DUSP3, DYNC1LI1, DYNLL1, ECH1, ECHDC1, ECI1, EEF1A1, EEF2, EGF, EGR1, EIF3D, EIF4A2, EIF5, EIF5A, ELOB, ENG, ENO1, ENO2, ENPP1, ENPP2, ERP29, EZR, F2, F2R, FABP3, FABP5, FABP7, FADD, FAH, FAHD2B, FAM3C, FAS, FASN, FETUB, FGA, FGB, FGF1, FGF23, FGFR1, FGG, FH, FKBP1A, FKBP1B, FKBP4, FLNA, FLT1, FLT4, FMOD, FN1, FOS, FSCN1, FTH1, FTL, FYB1, GABBR1, GADD45A, GAMT, GAP43, GAPDH, GATM, GDA, GDAP1, GDI1, GDI2, GEMIN2, GFAP, GJA1, GLO1, GLRA2, GLTP, GLUD1, GLUD2, GLUL, GMFB, GNAO1, GNB1, GNB2, GNGT2, GNRHR, GOT1, GOT2, GPC2, GPD1, GPR17, GPR37, GRIA2, GRIK2, GRIN2D, GRN, GSPT1, GSPT2, GSTM2, GSTM3, GSTP1, GTF3C1, HAPLN1, HCST, HDGFL3, HES1, HGF, HGS, HIF1A, HINT1, HK1, HLA-DMA, HLA-DRB5, HMGCS1, HMOX1, HNRNPA2B1, HP, HPRT1, HPX, HSBP1, HSD17B4, HSP90AA1, HSP90AB1, HSP90B1, HSPA13, HSPA1L, HSPA2, HSPA4, HSPA5, HSPA8, HSPB1, HSPD1, HSPE1, HSPH1, ICAM1, ID2, IDH1, IDH3A, IDH3B, IDH3G, IGF1, IGF1R, IGFBP3, IGFBP5, IGSF6, IKBKB, IL12A, IL13, IL1A, IL1B, IL2RA, IL4, IL6, INA, INHA, INPP4B, IRF1, ITIH3, ITIH4, JAK2, JUN, JUNB, JUP, KANK4, KCNB2, KCNC1, KCND2, KCNH2, KCNH6, KCNJ10, KRT17, KRT24, KRT35, KRT36, KRT86, LAMA1, LAMA2, LAMA4, LAMA5, LAMB1, LAMC1, LAMP1, LANCL1, LAP3, LAPTM5, LCAT, LCN2, LDHA, LDHB, LETM1, LGALS1, LGALS3, LGALS3BP, LIN7B, LMNA, LOX, LPL, LSAMP, LTBP1, LUM, LURAP1, MAG, MAL, MANF, MAP1A, MAP1B, MAP1LC3B, MAP2, MAP2K1, MAPK1, MAPK3, MARCKS, MBLAC2, MDH1, MFAP5, MFGE8, MIF, MMP8, MPI, MPST, MPZ, MRPL13, MSMO1, MSN, MST1, MYC, MYH1, NAA35, NAPA, NDRG2, NDUFA10, NDUFA12, NDUFA5, NDUFV1, NDUFV2, NEFH, NEFL, NEFM, NEGR1, NELL2, NES, NFASC, NFKB1, NID1, NID2, NME1, NOC2L, NOG, NOS3, NPL, NPTX2, NPW, NQO2, NREP, NRGN, NRN1, NSF, NTM, NUF2, OGG1, OGN, OR1M1, ORM1, ORM2, OSTC, OSTF1, OXCT1, P2RX4, P4HB, PAICS, PARK7, PARP1, PCMT1, PCNA, PDE2A, PDGFB, PDGFRA, PDHB, PDIA3, PDK4, PDPN, PDXK, PEA15, PEBP1, PENK, PEPD, PEX5L, PGAM1, PGF, PGP, PHF20L1, PHGDH, PHKB, PHPT1, PI4KB, PJA2, PKM, PLA1A, PLA2G6, PLAT, PLAU, PLCD4, PLD2, PLEKHB1, PLK1, PMP2, PNP, POLR3K, PON1, POSTN, PPBP, PRDX1, PRDX2, PRDX6, PRELP, PRKACA, PRKAR2B, PRPF19, PRPH, PSMB1, PSMB8, PTGS2, PTN, PYGM, QDPR, RAB11B, RAB15, RAB21, RAB27B, RAB31, RAB3A, RAB5B, RAB5C, RAB6A, RAB7A, RAD21, RASD1, RB1, RCN2, RDX, RET, RHOA, RHOB, RLBP1, RNF123, RNH1, RPL10A, RPL11, RPL12, RPL15, RPL18, RPLP1, RPS27A, RPS6, S100A11, S100A8, S100A9, S100B, SCD, SCG3, SCG5, SCN1B, SCN5A, SCRN1, SDHA, SELP, SEPTIN11, SEPTIN2, SEPTIN5, SEPTIN7, SEPTIN9, SERPINE1, SFTPC, SFXN1, SGTA, SIAH1, SLC22A5, SLC24A2, SLC25A1, SLC38A2, SLC3A2, SLC6A11, SLC7A10, SMAD1, SMAD4, SMAD5, SMAD9, SMC3, SNAP25, SNCA, SNCG, SOCS3, SOD1, SPARC, SPP1, SPR, SPRED2, SRL, SSR4, STAT3, STIP1, STMN1, STRAP, STX8, SUCLA2, SUCLG1, SV2A, SVIP, SYCP1, SYN1, SYNGR3, SYNJ1, SYP, SYPL1, SYT1, SYT11, SYT2, SYT6, TAC1, TAGLN, TEK, TF, TFEC, TGFB1, TGFB2, TGFB3, TGFBI, TGFBR1, TGIF1, TIMP1, TKT, TLN1, TLR7, TMED7, TMEM160, TMEM176B, TMEM79, TNFRSF1A, TNFRSF1B, TNR, TP53, TP63, TPI1, TPM2, TPM4, TPT1, TRADD, TRAF1, TRAP1, TSC22D1, TSPO, TST, TTR, TUBA1A, TUBB, TUBB2B, TUBB3, TUBB4B, TXN, TXNL1, U2AF1L4, UBA1, UCHL1, VCAM1, VCAN, VDAC1, VDAC2, VEGFB, VEGFC, VEGFD, VIM, VPS35, VPS4A, VTN, WDR1, XRCC1, YKT6, YWHAB, YWHAE, YWHAG, YWHAZ, ZNF366, ZNF426
